Paper: PMC12488189
Source: Rummagene, which extracts columns of genes from supplementary tables. Genes are given as human symbols even where the study used another organism, and not in the table's order.

Column: openreseurope-4-23117.nxml-Table_1-Gene
Genes (9): CDX2 FOXA2 HPRT1 NANOG PAX6 POU5F1 SOX1 SOX17 TBXT
